Paper: PMC12137616
Source: Rummagene, which extracts columns of genes from supplementary tables. Genes are given as human symbols even where the study used another organism, and not in the table's order.

Column: 41467_2025_60193_MOESM1_ESM.pdf-9-Marker
Genes (11): CD3E CD4 CD44 CD69 CXCR3 HNF1A LAG3 LAMP1 PTPRC SELL TNF
